Source: Rummagene, which extracts columns of genes from supplementary tables. Genes are given as human symbols even where the study used another organism, and not in the table's order.

Genes (196): ABCA1, ABI1, ACVR1B, ACVR2A, ADM, ADORA2B, ADRM1, AHR, APLNR, AQP9, ATP2A2, ATP2B1, ATP2C1, AXL, BDKRB1, BEST1, BST2, BTG2, C3AR1, C5AR1, CALCRL, CCL17, CCL2, CCL20, CCL22, CCL24, CCL5, CCL7, CCR7, CCRL2, CD14, CD40, CD48, CD55, CD69, CD70, CD82, CDKN1A, CHST2, CLEC5A, CMKLR1, CSF1, CSF3, CSF3R, CX3CL1, CXCL10, CXCL11, CXCL6, CXCL9, CXCR6, CYBB, DCBLD2, EBI3, EDN1, EIF2AK2, EMP3, EREG, F3, FFAR2, FPR1, FZD5, GABBR1, GCH1, GNA15, GNAI3, GP1BA, GPC3, GPR132, GPR183, HAS2, HBEGF, HIF1A, HPN, HRH1, ICAM1, ICOSLG, IFITM1, IFNAR1, IFNGR2, IL10, IL10RA, IL12B, IL15, IL15RA, IL18, IL18R1, IL18RAP, IL1A, IL1B, IL1R1, IL2RB, IL4R, IL6, IL7R, INHBA, IRAK2, IRF1, IRF7, ITGA5, ITGB3, ITGB8, KCNA3, KCNJ2, KCNMB2, KIF1B, KLF6, LAMP3, LCK, LCP2, LDLR, LIF, LPAR1, LTA, LY6E, LYN, MARCO, MEFV, MEP1A, MET, MMP14, MSR1, MXD1, MYC, NAMPT, NDP, NFKB1, NFKBIA, NLRP3, NMI, NMUR1, NOD2, NPFFR2, OLR1, OPRK1, OSM, OSMR, P2RX4, P2RX7, P2RY2, PCDH7, PDE4B, PDPN, PIK3R5, PLAUR, PROK2, PSEN1, PTAFR, PTGER2, PTGER4, PTGIR, PTPRE, PVR, RAF1, RASGRP1, RELA, RGS1, RGS16, RHOG, RIPK2, RNF144B, ROS1, RTP4, SCARF1, SCN1B, SELE, SELL, SEMA4D, SERPINE1, SGMS2, SLAMF1, SLC11A2, SLC1A2, SLC28A2, SLC31A1, SLC31A2, SLC4A4, SLC7A1, SLC7A2, SPHK1, SRI, STAB1, TACR1, TACR3, TAPBP, TIMP1, TLR1, TLR2, TLR3, TNFAIP6, TNFRSF1B, TNFRSF9, TNFSF10, TNFSF15, TNFSF9, TPBG, VIP
Column: 41598_2025_28503_MOESM2_ESM.xlsx-IRRGs_gene_set-Gene_name

Genes (41): APLNR, AQP9, BDKRB1, C3AR1, C5AR1, CCL2, CCL7, CD14, CD70, CLEC5A, CXCL10, CXCL11, CXCL9, FPR1, ICAM1, IFITM1, IL10, IL1A, IL1R1, IL6, INHBA, LIF, MARCO, MEP1A, MMP14, MSR1, NLRP3, OLR1, OSM, OSMR, PDPN, PTGIR, RGS16, SELL, SERPINE1, SLC28A2, SLC7A2, SPHK1, TIMP1, TNFAIP6, TNFSF9
Column: 41598_2025_28503_MOESM2_ESM.xlsx-C1_vs_C2_degs-Gene_name

Genes (119): ABCA1, ADORA2B, ADRM1, AHR, APLNR, AQP9, ATP2A2, AXL, BEST1, BST2, C3AR1, C5AR1, CALCRL, CCL17, CCL20, CCL22, CCL24, CCL7, CCR7, CCRL2, CD14, CD55, CHST2, CLEC5A, CMKLR1, CSF3R, CX3CL1, CXCL10, CXCL11, CXCL6, CXCL9, CYBB, EIF2AK2, EMP3, F3, FFAR2, FPR1, GCH1, GNA15, GPR132, HAS2, HIF1A, HPN, HRH1, ICAM1, IFITM1, IL10RA, IL12B, IL15RA, IL18, IL1A, IL1R1, IL2RB, IL6, IL7R, INHBA, IRAK2, IRF7, ITGA5, ITGB3, ITGB8, KCNJ2, KCNMB2, LAMP3, LCK, LCP2, LIF, LTA, LY6E, LYN, MARCO, MEFV, MEP1A, MET, MMP14, MSR1, NLRP3, NMI, NOD2, OLR1, OPRK1, OSM, OSMR, P2RX7, P2RY2, PDE4B, PDPN, PIK3R5, PLAUR, PROK2, PTAFR, PTGIR, PTPRE, PVR, RASGRP1, RGS1, RGS16, RIPK2, ROS1, SCARF1, SELE, SELL, SERPINE1, SLC1A2, SLC28A2, SLC7A1, SPHK1, SRI, STAB1, TACR3, TAPBP, TIMP1, TLR2, TNFAIP6, TNFRSF1B, TNFRSF9, TNFSF15, TNFSF9, TPBG
Column: 41598_2025_28503_MOESM2_ESM.xlsx-Tumor_vs_Normal_degs-Gene_name

Genes (2116): A2M, AASS, ABCA10, ABCA6, ABCA9, ABCB5, ABCC9, ABCG4, ABI3BP, ABRA, ACER2, ACKR1, ACKR3, ACOT6, ACSM2A, ACSM2B, ACSM5, ACSS3, ACTA2, ACTG2, ACTN1, ACTN3, ADAM12, ADAM20, ADAM23, ADAM29, ADAM32, ADAM33, ADAMTS1, ADAMTS10, ADAMTS12, ADAMTS16, ADAMTS18, ADAMTS19, ADAMTS2, ADAMTS3, ADAMTS4, ADAMTS5, ADAMTS6, ADAMTS8, ADAMTS9, ADAMTSL3, ADARB1, ADCY1, ADCY2, ADCY4, ADCY5, ADD2, ADGRA2, ADGRB1, ADGRB2, ADGRB3, ADGRD1, ADGRL2, ADGRL4, ADH1B, ADRA1B, ADRA2C, ADRB3, AEBP1, AFAP1L1, AGBL4, AGPAT4, AGR2, AGR3, AGT, AGTR1, AHNAK2, AJAP1, AKAP12, AKAP6, AKR1C3, AKR7A3, AKT3, ALDH1A3, ALDH1B1, ALDH1L1, ALLC, ALPK3, ALX4, AMER2, AMIGO2, AMOTL1, AMPH, ANGPT1, ANGPTL1, ANGPTL2, ANGPTL4, ANGPTL7, ANK2, ANKRD22, ANKRD34C, ANKRD35, ANKRD45, ANKRD53, ANKRD6, ANKRD7, ANKS1B, ANO4, ANOS1, ANTXR1, ANTXR2, AOC3, AOX1, AP3B2, APBB1, APCDD1, APCDD1L, APOD, APOL5, APOLD1, AQP12A, AQP12B, AR, ARHGAP20, ARHGAP23, ARHGAP31, ARHGAP6, ARHGEF10, ARHGEF15, ARHGEF17, ARHGEF25, ARHGEF26, ARHGEF4, ARK2C, ARL10, ARL4D, ARL5C, ARMC9, ARMCX1, ARMCX2, ARMCX4, ARMH4, ARMS2, ARNT2, ARSF, ARSI, ASB10, ASB2, ASB5, ASGR2, ASPN, ASTN1, ATCAY, ATP10A, ATP10B, ATP1A2, ATP1B2, ATP2B4, ATP6V1G2, ATP8B2, ATP8B4, AVP, AVPR1A, AXL, AZIN2, B3GALT1, B3GNT3, B4GALNT1, B4GALNT3, B4GALNT4, BACE1, BAG2, BARX1, BCAT1, BCHE, BCL2L14, BCL6, BDKRB1, BEND5, BEND6, BEX1, BEX3, BEX4, BGN, BHLHA9, BHLHE22, BHMT2, BICC1, BMERB1, BMP3, BMPER, BNC2, BOC, BPI, BRINP1, BRINP2, BRINP3, BRS3, BRSK1, BRSK2, BSN, BSND, BTBD19, BTNL3, BTNL8, C10orf71, C11orf87, C11orf96, C13orf42, C14orf132, C14orf39, C19orf81, C1GALT1C1L, C1QL4, C1QTNF1, C1QTNF2, C1QTNF4, C1QTNF7, C1QTNF9, C1R, C1S, C1orf167, C1orf210, C1orf216, C20orf203, C3, C3orf70, C4A, C4B, C4orf54, C5AR1, C7, C8orf48, C8orf88, C8orf89, CA1, CABYR, CACNA1B, CACNA1C, CACNA1E, CACNA1H, CACNA1S, CACNA2D1, CACNB2, CACNG2, CACNG4, CACNG5, CACNG7, CADM1, CALCB, CALCR, CALD1, CALHM5, CALN1, CAMK2A, CAND2, CAP2, CARTPT, CASKIN1, CASP12, CASQ1, CASTOR2, CATSPERD, CATSPERT, CAV1, CAV2, CAVIN1, CAVIN2, CBARP, CBLN4, CBX6, CC2D2A, CCDC136, CCDC158, CCDC166, CCDC177, CCDC184, CCDC27, CCDC8, CCDC80, CCDC81, CCDC85A, CCDC9B, CCIN, CCL14, CCL16, CCL2, CCL26, CCL28, CCL7, CCN1, CCN2, CCN3, CCN4, CCND2, CD109, CD200, CD248, CD34, CD93, CDC42EP3, CDH10, CDH11, CDH13, CDH18, CDH19, CDH22, CDH23, CDH8, CDK5R2, CDKL2, CDKL4, CDO1, CDON, CECR2, CELF4, CEND1, CEP112, CEP126, CEP290, CERCAM, CERS1, CES1, CES3, CES5A, CFAP299, CFAP97D1, CFH, CFHR1, CFHR3, CFL2, CH25H, CHAT, CHIC1, CHN1, CHRD, CHRDL1, CHRDL2, CHRM2, CHRNA3, CHRNA4, CHRNB2, CHRNB4, CHST1, CHST10, CHST15, CHST6, CHSY3, CILP, CILP2, CLDN11, CLDN19, CLEC11A, CLEC2L, CLEC3A, CLGN, CLIC4, CLIP3, CLIP4, CLMP, CLSTN2, CLVS2, CMKLR2, CMTM5, CMYA5, CNGA3, CNKSR2, CNN1, CNN3, CNR1, CNRIP1, CNTLN, CNTN1, CNTN2, CNTN6, CNTNAP1, CNTNAP3, CNTNAP3B, CNTNAP4, CNTNAP5, COL12A1, COL14A1, COL15A1, COL16A1, COL19A1, COL1A1, COL1A2, COL21A1, COL22A1, COL24A1, COL25A1, COL26A1, COL3A1, COL4A1, COL4A2, COL4A4, COL5A1, COL5A2, COL6A1, COL6A2, COL6A3, COL7A1, COL8A1, COL8A2, COL9A3, COLEC12, COMP, COPZ2, CORIN, CORO2B, CORO6, COX6A2, COX7A1, CP, CPA1, CPB2, CPEB1, CPED1, CPLANE1, CPLX2, CPNE8, CPPED1, CPT1C, CPXM1, CPXM2, CPZ, CRABP1, CRABP2, CRB1, CREB5, CRH, CRHR1, CRISPLD1, CRISPLD2, CRMP1, CRTAC1, CRYAB, CRYGN, CSDC2, CSF3, CSMD1, CSMD2, CSN1S1, CSPG4, CSRNP3, CSRP1, CSRP2, CST2, CST5, CSTA, CTF1, CTHRC1, CTNNA2, CTNNA3, CTRB1, CTRB2, CTSF, CTSK, CTXN1, CTXN2, CXCL12, CYBRD1, CYP19A1, CYP1B1, CYP21A2, CYP27C1, CYP2C18, CYP7B1, CYP8B1, CYS1, CYSTM1, DAAM2, DAB2, DACT1, DACT3, DAZL, DBX1, DBX2, DCAF12L2, DCBLD2, DCDC2C, DCHS1, DCLK1, DCLK2, DCN, DCT, DCX, DDIT4L, DDR2, DEFB135, DENND5A, DES, DEUP1, DGKI, DHH, DIO3, DIP2C, DIPK2B, DIRAS3, DIXDC1, DKK2, DKK3, DKKL1, DLC1, DLG2, DLG4, DLGAP1, DLK1, DLL3, DLX1, DLX2, DLX5, DMD, DMGDH, DMPK, DMRT3, DNAAF9, DNAH9, DNAJB4, DNAJB5, DNAJC18, DNM1, DOCK11, DOCK3, DOCK4, DOK5, DOK6, DPP6, DPY19L2, DPYS, DPYSL3, DPYSL4, DPYSL5, DRAXIN, DRC11, DRD2, DRP2, DSCAM, DSE, DSEL, DTNA, DTX3, DYDC2, DYNC1I1, DYNC2H1, DYNLT5, DYRK3, DYSF, DZIP1, EBF1, EBF2, EBF3, EBF4, ECEL1, ECM1, ECM2, EDA2R, EDNRA, EEF1A2, EFEMP1, EFEMP2, EFHD1, EFNB3, EFR3B, EFS, EGFLAM, EGR3, EHD2, EHD3, ELAPOR2, ELAVL2, ELAVL3, ELMOD1, ELN, ELOVL2, ELOVL4, ELOVL5, EMCN, EMILIN1, EML1, EMX2, ENO4, ENOX1, ENPEP, ENTREP2, EPB41L3, EPDR1, EPHA3, EPHA4, EPHA6, EPHA7, EPHB1, EPHX4, EPN3, ERAS, ERG, ERICH3, ERLN, ERVV-1, ERVW-1, ESRP2, ETNK2, ETV1, EVA1A, EVC, EVC2, EVX2, EXTL1, EYA4, F13A1, F13B, F2RL2, F8, FA2H, FADS1, FADS2, FAM110B, FAM124A, FAM124B, FAM13C, FAM171A2, FAM171B, FAM178B, FAM180A, FAM184A, FAM229B, FAM43B, FAM90A12, FAM90A20, FAM90A24, FAP, FAT3, FAT4, FAXC, FBLN1, FBLN2, FBLN5, FBN1, FBN3, FBXL2, FBXL22, FBXL7, FBXO17, FBXO32, FCGR2C, FCN2, FCRLB, FER1L5, FERMT2, FEZ1, FGD1, FGF1, FGF10, FGF12, FGF14, FGF16, FGF18, FGF19, FGF2, FGF5, FGF7, FGFR1, FHL1, FHL5, FHOD3, FIBIN, FILIP1, FILIP1L, FKBP10, FKBP7, FLG, FLNA, FLNC, FLRT1, FLRT2, FMN2, FMO1, FN1, FNDC1, FOXC2, FOXD3, FOXF1, FOXL2, FOXP2, FPGT-TNNI3K, FPR1, FREM1, FREM3, FRMD6, FRMPD1, FRMPD3, FRRS1L, FRZB, FSTL1, FSTL3, FSTL5, FTCD, FUT2, FXYD1, FXYD2, FXYD6, FZD1, FZD10, FZD2, FZD4, FZD7, GABBR1, GABBR2, GABRA5, GABRE, GABRG2, GABRG3, GABRQ, GAD2, GADL1, GAGE10, GAL3ST3, GALNT13, GALNT15, GALNT16, GALNT17, GALNT8, GALR1, GAP43, GAREM2, GAS1, GAS7, GASK1A, GASK1B, GBX1, GBX2, GDAP1L1, GDF10, GDF5, GDF6, GDNF, GEM, GFAP, GFPT2, GFRA3, GGT5, GHR, GHSR, GJA1, GJC1, GJD2, GLI1, GLI2, GLI3, GLIPR1, GLIPR2, GLIS2, GLIS3, GLP2R, GLRA2, GLRB, GLT8D2, GNA14, GNAL, GNAO1, GNB4, GNG11, GOLGA6L7, GOLGA8K, GOLGA8M, GOLGA8R, GP5, GPC3, GPC6, GPIHBP1, GPLD1, GPM6A, GPM6B, GPNMB, GPR135, GPR156, GPR161, GPR162, GPR17, GPR173, GPR176, GPR22, GPR26, GPR27, GPR33, GPR37, GPR52, GPR78, GPR87, GPR88, GPRASP1, GPRASP2, GPX7, GPX8, GREB1, GREM1, GRIA1, GRID1, GRIK2, GRIK5, GRIN2A, GRIP1, GRM1, GRM4, GRM5, GRM6, GRM7, GRPR, GSDME, GSX2, GTF2A1L, GUCA1A, GUCY1A1, GUCY1A2, GUCY1B1, GXYLT2, H1-5, H2AB3, HACD1, HACD4, HAND2, HAS1, HAS2, HCN1, HCRTR1, HCRTR2, HDGFL3, HDX, HECTD2, HECW1, HEG1, HEPACAM, HES7, HEYL, HFM1, HGF, HHIPL1, HHLA2, HIC1, HIF3A, HIPK4, HLF, HMCN1, HMGCLL1, HMX2, HMX3, HOGA1, HOPX, HOXA2, HOXA4, HOXA5, HOXD1, HOXD4, HPGD, HRH3, HRNR, HS6ST2, HSD11B1, HSPA12A, HSPA12B, HSPA2, HSPB2, HSPB6, HSPB7, HSPB8, HSPG2, HTR1F, HTR2A, HTR2B, HTRA1, HTRA3, HUNK, HYDIN, ICA1L, IFNA5, IFNL4, IGDCC3, IGDCC4, IGF1, IGF1R, IGFBP4, IGFBP5, IGFBP7, IGFBPL1, IGFN1, IGLON5, IGSF1, IGSF10, IGSF11, IGSF21, IGSF9B, IHO1, IL17B, IL17D, IL17RD, IL1R1, IL31RA, IL6, ILDR2, IMPG2, INA, INAFM2, INHBA, INHBB, INKA2, INMT, INSYN1, INSYN2B, IQCF6, IQCJ, IRAG1, IRS2, IRX1, ISLR, ISLR2, ISM1, ITGA1, ITGA11, ITGA5, ITGA7, ITGA9, ITGB1, ITGB1BP2, ITGB3, ITGBL1, ITIH1, ITIH3, ITIH5, ITPKA, ITPKB, IZUMO1R, JAKMIP2, JAM2, JAM3, JCAD, JPH2, JPH3, KANK2, KATNAL1, KBTBD13, KCNA4, KCNAB1, KCNB1, KCNC2, KCND1, KCND2, KCND3, KCNE4, KCNG1, KCNG3, KCNH2, KCNH3, KCNH5, KCNIP1, KCNIP3, KCNJ8, KCNK3, KCNMA1, KCNMB1, KCNMB4, KCNN1, KCNN2, KCNQ2, KCNQ3, KCNQ4, KCNT1, KCNT2, KCTD10, KCTD12, KCTD15, KCTD16, KCTD4, KERA, KHDRBS2, KHDRBS3, KIAA0408, KIAA1614, KIAA1755, KIF1A, KIF26B, KIF3C, KIF5A, KIF6, KIF7, KIRREL1, KIRREL3, KLF14, KLF17, KLF7, KLHL1, KLHL10, KLHL13, KLHL29, KLHL34, KLHL38, KLHL4, KLHL5, KNCN, KNDC1, KRABD1, KRT19, KRT222, KRT25, KRT27, KRT3, L1CAM, L1TD1, LAMA2, LAMA4, LAMC1, LAMP5, LARP6, LAYN, LBP, LCE3A, LDB3, LDHD, LDLRAD3, LDOC1, LECT2, LEFTY1, LEFTY2, LGALS1, LGALS12, LGI2, LGI3, LGI4, LHCGR, LHFPL5, LHFPL6, LHX6, LIMS2, LIN7A, LIPI, LIPM, LIPN, LIX1, LIX1L, LMNTD1, LMO1, LMO3, LMOD1, LMX1A, LONRF2, LOX, LOXHD1, LOXL1, LOXL4, LPA, LPAR1, LPAR4, LPL, LPP, LRAT, LRCH2, LRFN5, LRP1, LRP12, LRRC10B, LRRC32, LRRC38, LRRC43, LRRC4C, LRRC53, LRRC55, LRRC66, LRRC7, LRRC70, LRRIQ1, LRRK2, LRRN1, LRRN2, LRRN4CL, LRRTM1, LRRTM3, LRRTM4, LSAMP, LTBP1, LTBP2, LTBP3, LUM, LURAP1, LUZP2, LVRN, LYG2, LYNX1, LYPD1, LYPD8, LZTS1, MAB21L2, MAEL, MAGEB17, MAGEC3, MAGEE1, MAGEE2, MAGEL2, MAGI2, MAL, MAMLD1, MAN1C1, MAP1A, MAP1B, MAP2, MAP3K12, MAP3K20, MAP6, MAP7D3, MAP9, MAPK10, MAPK4, MAPT, MARCHF10, MARCHF11, MARK1, MARVELD1, MC5R, MCAM, MCC, MDGA1, MDGA2, MED12L, MEDAG, MEIS1, MEIS3, MEOX1, MEOX2, METTL21C, METTL24, MEX3A, MEX3B, MFAP2, MFAP3L, MFAP4, MFAP5, MGARP, MGAT4C, MGAT5B, MGP, MICU3, MID2, MKX, MLF1, MLLT11, MLNR, MLPH, MMD2, MMP13, MMP16, MMP17, MMP19, MMP2, MMP20, MMP21, MMP23B, MMP24, MMRN1, MN1, MOBP, MOG, MORN5, MOV10L1, MOXD1, MPDZ, MPO, MPP2, MPPED2, MRAS, MRC2, MRGPRD, MRGPRE, MRGPRF, MRGPRX2, MROH2B, MROH5, MSANTD1, MSR1, MSRB3, MTCL2, MTCL3, MTSS2, MXRA7, MXRA8, MYCT1, MYEF2, MYH1, MYH10, MYH11, MYH2, MYH6, MYH8, MYL7, MYL9, MYLK, MYO16, MYO1H, MYO3B, MYOCD, MYOM1, MYOZ1, MYOZ3, MYT1L, NAALAD2, NACAD, NACC2, NALCN, NANOS1, NAP1L2, NAP1L3, NAP1L5, NAV1, NAV3, NBEA, NCALD, NCAM2, NCAN, NCS1, NDN, NECAB1, NEFH, NEFM, NEGR1, NEURL1B, NEUROG2, NEXN, NFASC, NFATC4, NGF, NGFR, NHSL2, NIBAN1, NID1, NID2, NIPAL4, NIPSNAP3B, NKAIN1, NKAIN2, NKAIN3, NKAIN4, NKAPL, NKD1, NKD2, NKX2-5, NKX3-2, NKX6-3, NLGN1, NLGN2, NLGN3, NLGN4X, NLRP3, NMBR, NMNAT2, NMRK2, NMUR2, NNMT, NODAL, NOS1, NOTCH3, NOVA1, NOX4, NPAP1, NPAS1, NPAS3, NPAS4, NPPB, NPR1, NPR2, NPR3, NPTX2, NPTXR, NQO1, NR2F1, NR4A1, NR4A3, NREP, NRG2, NRG3, NRIP3, NRK, NRP1, NRP2, NRSN1, NRSN2, NRXN1, NRXN2, NRXN3, NTM, NTN3, NTNG1, NTRK2, NTRK3, NTSR1, NUAK1, NUDT10, NUDT11, NXN, NXNL2, NXPE2, NXPH2, NXPH3, NYAP2, OBSL1, ODAD2, ODAD4, OGDHL, OGN, OLFML1, OLFML2B, OLFML3, OMD, ONECUT3, OPN1SW, OPRD1, OPRK1, OPRM1, OPTC, OR10G2, OR11H7, OR13J1, OR2C3, OR2H2, OR2L13, OR2W3, OR4A47, OR51A2, OR51B5, OR51E2, OR52L1, OR52N1, OR5AN1, OR5K1, OR5K2, OR8G5, OSBPL6, OSMR, OSR1, OTOG, OXTR, P3H3, P4HA3, PABPC4L, PABPC5, PALD1, PALLD, PALM, PALM2AKAP2, PALMD, PAPLN, PAPOLB, PAPPA2, PAQR9, PARVA, PAX1, PBX1, PBX3, PCBP3, PCDH10, PCDH17, PCDH20, PCDH7, PCDH8, PCDHA1, PCDHA10, PCDHA11, PCDHA13, PCDHA2, PCDHA4, PCDHA6, PCDHA8, PCDHAC1, PCDHAC2, PCDHB1, PCDHB10, PCDHB11, PCDHB12, PCDHB15, PCDHB16, PCDHB2, PCDHB3, PCDHB4, PCDHB5, PCDHB6, PCDHB7, PCDHB8, PCDHGA12, PCDHGA2, PCDHGA3, PCDHGA4, PCDHGA5, PCDHGA6, PCDHGA7, PCDHGA9, PCDHGB1, PCDHGB4, PCDHGB5, PCDHGB6, PCDHGB7, PCDHGC3, PCDHGC4, PCDHGC5, PCOLCE, PCP4, PCSK1, PCSK1N, PCYT1B, PDE10A, PDE1A, PDE1B, PDE2A, PDE3A, PDE5A, PDE7B, PDE9A, PDGFRA, PDGFRB, PDGFRL, PDLIM3, PDLIM4, PDLIM7, PDPN, PDZD4, PDZK1IP1, PDZRN3, PDZRN4, PEG10, PEG3, PFN2, PGBD1, PGBD5, PGM5, PGR, PHACTR3, PHLDA3, PHLDB1, PHLDB2, PHOX2A, PHOX2B, PHYHIP, PHYHIPL, PI15, PIANP, PID1, PIGR, PIP4P2, PKD1, PKD1L1, PKD2, PKIA, PKIG, PKNOX2, PLA2G10, PLA2G1B, PLA2G2C, PLA2G4C, PLAAT1, PLAGL1, PLCD4, PLCL1, PLEKHH2, PLEKHO1, PLIN4, PLN, PLOD2, PLPP4, PLPP7, PLPPR3, PLPPR4, PLPPR5, PLSCR4, PLXDC2, PLXNA4, PLXNB3, PMCH, PMEPA1, PMP2, PMP22, PNCK, PNMA6A, PNMA8A, PNMA8B, PODN, PODNL1, POGLUT2, POPDC1, POPDC2, POU3F1, POU3F2, POU3F3, PPFIA4, PPM1E, PPP1R12B, PPP1R14A, PPP1R17, PPP2R2B, PPP2R2C, PPP3R2, PRB4, PRDM5, PRDM6, PRDM8, PRELP, PREX2, PRG2, PRG4, PRICKLE1, PRICKLE2, PRKAA2, PRKAG3, PRKAR2B, PRKD1, PRKG1, PRLHR, PRND, PRNP, PRODH2, PROKR1, PROS1, PRPH, PRPH2, PRR27, PRRG3, PRRX1, PRSS16, PRSS2, PRSS23, PRSS33, PRSS35, PRTG, PRUNE2, PTCH2, PTCHD1, PTCHD3, PTGES3L, PTGFR, PTGIR, PTGIS, PTGS2, PTH1R, PTN, PTPN13, PTPN5, PTPRD, PTPRH, PTPRM, PTPRN, PTPRS, PTPRU, PTX3, PTX4, PURG, PVALEF, PXDN, PYGL, PYGO1, QKI, QPCT, QRFPR, RAB23, RAB27B, RAB31, RAB34, RAB36, RAB3B, RAB3IL1, RAB6B, RAB9B, RADIL, RAET1G, RAI14, RAMP1, RARRES1, RASD2, RASGEF1C, RASGRF2, RASL10B, RASL12, RASSF8, RBFOX1, RBFOX3, RBM24, RBMS1, RBMS3, RBP1, RBP7, RBPMS2, RCVRN, RDX, RECK, REEP1, REEP2, RELN, REM1, RERG, RET, RETNLB, RFPL4B, RFTN2, RGL1, RGMA, RGS2, RGS20, RGS22, RGS4, RGS7BP, RGSL1, RHBDL2, RHBDL3, RHOBTB3, RHOJ, RILPL1, RIMKLB, RIMS2, RIT2, RLBP1, RLN3, RNASE2, RNASE3, RND2, RNF122, RNF144A, RNF150, RNF17, RNF175, RNF180, RNF212, RNF217, ROBO1, ROBO3, ROR2, RORB, RPH3A, RRAD, RSPO1, RSPO3, RSPO4, RTL1, RTL5, RTL8B, RTN4RL2, RTP1, RTP3, RUNDC3A, RUNDC3B, RUNX1T1, RUSC2, RXFP3, RXRG, RYR2, RYR3, S100P, S1PR3, SACK1D, SACS, SALL1, SALL2, SAMD4A, SCARA3, SCARF2, SCEL, SCG3, SCHIP1, SCML2, SCN11A, SCN1A, SCN2B, SCN3B, SCN4B, SCN5A, SCN7A, SCN9A, SCRG1, SCRN1, SCRT1, SDC2, SDC3, SDCBP2, SDK1, SDK2, SEL1L2, SELE, SELENOM, SELP, SEMA3A, SEMA3G, SEMA4C, SEMA6A, SEMA6C, SEPTIN3, SEPTIN4, SEPTIN5, SERPINE1, SERPINE2, SERPINF1, SERPING1, SERTAD4, SESN3, SETBP1, SEZ6, SEZ6L, SFRP1, SFRP2, SFRP4, SFTPD, SGCA, SGCD, SGCE, SGCZ, SH2D4B, SH3BGR, SH3GL3, SH3PXD2A, SH3PXD2B, SH3RF2, SH3RF3, SHANK1, SHC3, SHC4, SHCBP1L, SHE, SHISA2, SHISA4, SHISA7, SHISA9, SHISAL1, SHOX2, SHROOM4, SIX2, SKIDA1, SLC10A4, SLC12A1, SLC16A2, SLC16A4, SLC18A3, SLC22A10, SLC22A16, SLC22A17, SLC24A3, SLC24A5, SLC25A27, SLC25A31, SLC29A4, SLC2A14, SLC2A3, SLC2A4, SLC2A7, SLC30A3, SLC35F1, SLC35G2, SLC38A8, SLC39A12, SLC45A1, SLC4A3, SLC6A1, SLC6A15, SLC6A2, SLC7A10, SLC7A2, SLC8A1, SLC8A2, SLCO1C1, SLCO3A1, SLIT1, SLIT2, SLIT3, SLITRK1, SLITRK2, SLITRK3, SLITRK4, SLITRK5, SLN, SMAD9, SMCO1, SMIM10, SMIM17, SMIM28, SMIM43, SMO, SMOC2, SMPD3, SMTN, SMTNL2, SMYD1, SNAP25, SNAP91, SNCA, SNCAIP, SNCB, SNED1, SNRPN, SNTG1, SNTG2, SOBP, SOD3, SOHLH2, SORBS1, SORCS1, SORCS2, SOX10, SOX17, SOX5, SOX8, SPACA4, SPACA6, SPARC, SPARCL1, SPART, SPATA31F1, SPATA31F3, SPATA31G1, SPATA4, SPEG, SPHKAP, SPINK14, SPIRE1, SPMAP2, SPMAP2L, SPOCK1, SPON1, SPON2, SPRED3, SPSB4, SPTA1, SPTB, SPX, SRPX, SRPX2, SRRM3, SRSF12, SSBP2, SSC5D, SSPN, ST3GAL4, ST6GAL2, ST6GALNAC5, ST8SIA2, ST8SIA3, STAB2, STAC, STARD8, STARD9, STC2, STEAP1B, STEAP4, STK32A, STMN2, STMN4, STON1, STON1-GTF2A1L, STRA6, STUM, STX19, STX2, STXBP1, STYK1, SUGCT, SULF1, SULF2, SULT1C4, SUPT20HL1, SUPT20HL2, SUSD5, SV2A, SV2B, SVEP1, SVIL, SYCE1, SYCP2L, SYDE1, SYN1, SYN2, SYN3, SYNC, SYNDIG1, SYNDIG1L, SYNE1, SYNM, SYNPO2, SYNPO2L, SYPL2, SYT1, SYT11, SYT14, SYT15, SYT3, SYT4, SYT5, SYT9, TAC1, TACC1, TACR2, TAFA5, TAGLN, TAMALIN, TANC2, TBATA, TBR1, TBX1, TBX18, TCEAL5, TCEAL7, TCF15, TCF23, TCF4, TCF7L1, TDRD10, TEAD1, TECTA, TEK, TENM1, TENM2, TENM3, TENM4, TET1, TEX19, TEX26, TG, TGFB1I1, TGFB2, TGFB3, TGFBI, TGFBR3, TH, THBD, THBS1, THBS2, THBS3, THBS4, THPO, THSD1, THSD7A, THSD7B, THY1, TIE1, TIMP2, TIMP3, TINCR, TIPE3, TJP3, TLCD5, TLL1, TM6SF1, TMED6, TMEFF1, TMEFF2, TMEM114, TMEM121, TMEM125, TMEM130, TMEM170B, TMEM171, TMEM178B, TMEM200B, TMEM240, TMEM252, TMEM271, TMEM278, TMEM35A, TMEM45A, TMEM47, TMEM59L, TMEM63C, TMEM74, TMEM82, TMOD1, TMOD2, TMTC1, TNC, TNFRSF11B, TNN, TNS1, TNS2, TP53TG3D, TPBGL, TPH2, TPM1, TPM2, TPO, TRABD2B, TRAM1L1, TRAPPC3L, TRDN, TRIM40, TRIM6, TRIM61, TRIM9, TRO, TRPC1, TRPC4, TRPC5, TRPS1, TSHB, TSHZ2, TSHZ3, TSPAN1, TSPAN11, TSPAN18, TSPAN19, TSPAN2, TSPAN9, TSPYL5, TTC28, TTC7B, TTLL7, TTYH1, TTYH2, TUB, TUBA1A, TUBA3E, TUBB2B, TUBB3, TUBB4A, TUBB6, TULP2, TUSC3, TWIST1, TWIST2, TXNDC2, UBE2E2, UCHL1, UGT1A9, UGT3A2, ULK2, UNC13A, UNC5CL, UPK1B, USP17L2, USP17L7, USP44, USP51, UTF1, VANGL2, VASH2, VAT1L, VAX2, VCAN, VCL, VEGFC, VENTX, VGF, VGLL3, VILL, VIP, VIPR2, VLDLR, VSIG4, VSIG8, VSTM2L, VSTM4, VWCE, VWDE, VWF, VXN, WASF1, WASF3, WDR17, WDR86, WFDC13, WFIKKN2, WNK3, WNT9A, WNT9B, WSCD1, WT1, WTIP, WWTR1, XIRP1, XIRP2, XKR4, XKR5, YPEL4, ZAR1, ZBTB10, ZBTB47, ZBTB8B, ZC2HC1A, ZCCHC12, ZCCHC24, ZDBF2, ZDHHC15, ZEB1, ZEB2, ZFHX4, ZFP28, ZFP92, ZFPM2, ZFR2, ZIC4, ZIK1, ZIM2, ZNF135, ZNF154, ZNF157, ZNF208, ZNF25, ZNF331, ZNF354C, ZNF365, ZNF385D, ZNF423, ZNF454, ZNF469, ZNF471, ZNF483, ZNF492, ZNF521, ZNF532, ZNF534, ZNF610, ZNF625, ZNF648, ZNF660, ZNF667, ZNF676, ZNF677, ZNF727, ZNF728, ZNF730, ZNF732, ZNF835, ZNF843, ZNF853, ZNF98, ZNF99, ZSCAN1, ZSCAN18, ZSWIM2
Column: 41598_2025_28503_MOESM2_ESM.xlsx-LRP12_degs-Tag

Paper: PMC12749278
